Paper: PMC5333621
Gene lists read by software from the paper's tables and supplementary files (Rummagene). Names were converted to human gene symbols, whatever the organism studied; row order is not kept.

Column: srep43614.nxml--Gene
Caption: ABCG2 and TRIM46 were associated with serum urate in overweight subjects (BMI ≥ 25) (**Table 3**)  Association between genetic variants and serum urate in subgroups of BMI and smoking statusPFDRMLXIPLTNFRSF1BTCF7L2A1CFSLC22A12FZD9PDZK1NRXN2GCKRABCG2SLC2A9NLRP3TRIM46ALPK1HNF4GSH2B3SLC17A1ADRB3SLC2A5ESR1PNPLA3LRRC16ASLC17A4
Genes (23): SH2B3, PNPLA3, SLC2A5, SLC17A4, ADRB3, HNF4G, SLC2A9, FZD9, ALPK1, ABCG2, SLC17A1, NRXN2, CARMIL1, PDZK1, TNFRSF1B, TRIM46, ESR1, A1CF, MLXIPL, GCKR, SLC22A12, NLRP3, TCF7L2
